Source: Rummagene, which extracts columns of genes from supplementary tables. Genes are given as human symbols even where the study used another organism, and not in the table's order.

Genes (5): BOK CKAP5 OPRK1 OXTR POMC
Column: fgene-10-00177.nxml--Population_label; fgene-10-00177.nxml--Population; fgene-10-00177.nxml--Unnamed_0
Caption: TOG vs. OTR to 0.0460 (0.1738 for the standardized FST) for OTR vs. KAP (**Table 3**)  Genetic distances shown as FST (below the diagonal) and standardized FST values (above the diagonal)KAPBOKKORTOGOTRPOC

Paper: PMC6418013
